Source: Rummagene, which extracts columns of genes from supplementary tables. Genes are given as human symbols even where the study used another organism, and not in the table's order.

Genes (32): CCR7 CCR8 CD2 CD3E CD68 CD79A CD8A CD8B CTLA4 HLA-DPA1 HLA-DQB1 HLA-DRA IL10 IL13 IL17A IL21 IRF5 KIR2DL3 KIR2DL4 KIR2DS4 KIR3DL1 KIR3DL2 KIR3DL3 LAG3 MS4A4A STAT1 STAT4 STAT5A STAT5B STAT6 STIM1 VSIG4
Column: jcav13p0610.nxml--Description
Caption: 5A. The protein levels of GINS2 were positively associated with the number of infiltrating CD**3**  Correlation analysis between GINS2 and markers of activated T cells in HCC patients in TIMERPAIM2BIRC3BRIP1CCL20CCL4CCL5CCNB1CCR7DUSP2ESCO2ETS1EXO1EXOC6IARSITKKIF11KNTC1NUF2PRC1PSAT1RGS1RTKN2SAMSN1SELLTRAT1

Genes (26): ADRM1 AHSA1 C1GALT1C1 CCT6B CD37 CD3D CD3E CD3G CD69 CD8A CETN3 CSE1L GEMIN6 GNLY GPT2 GZMA GZMH GZMK IL2RB LCK MPZL1 NKG7 PIK3IP1 PTRH2 TIMM13 ZAP70
Column: jcav13p0610.nxml--Activated_CD8Tcell

Genes (26): AIM2 BIRC3 BRIP1 CCL20 CCL4 CCL5 CCNB1 CCR7 DUSP2 ESCO2 ETS1 EXO1 EXOC6 IARS1 ITK KIF11 KNTC1 NUF2 OCA2 PRC1 PSAT1 RGS1 RTKN2 SAMSN1 SELL TRAT1
Column: jcav13p0610.nxml--Purity_1

Paper: PMC8771526
